Paper: PMC12532432
Source: Rummagene, which extracts columns of genes from supplementary tables. Genes are given as human symbols even where the study used another organism, and not in the table's order.

Column: 12711_2025_1001_MOESM3_ESM.xls-Table_S2_-_RNF212-Overlapping_Gene_s
Genes (14): RERE DNAAF9 EXOC6 KMT2D DOCK4 ATP10B PPP2R2B GUCY2C SRGAP1 RARS2 SMYD3 MLH1 BTRC PPP2R2A

Column: 12711_2025_1001_MOESM7_ESM.xls-Table_S6_-_GRR_Alpine-name
Genes (649): RNASE11 REM2 METTL17 ZNHIT2 ERP29 SUGP2 RPH3A LTB4R2 MAEA CAPN1 SMCO3 CNIH2 UNG IPO4 CCND2 ELL MAU2 EFHB PATL2 ADCY4 C1R LHFPL7 SGO1 NAA25 MEN1 LAMA2 CARMIL3 MYO18B PDE6H SLC7A8 WNT9A CDC123 PIP4P1 CRTC1 NRXN2 CTSW UQCC3 APOLD1 GMIP L3MBTL3 RABGGTA WNT3A THTPA EHBP1L1 CCDC3 ZNF384 RIN1 GATC COX8A CACNA2D4 NPAS4 CRACR2A GPR19 CFL1 PXN SPSB2 POP5 HCN4 CELF6 PARD3 RNF31 CCDC77 ANO2 PROSER2 NAALADL1 YJEFN3 PARP6 ANKRD13A CABP1 B4GALNT3 MAP3K11 ATP13A1 ATL3 PCNX3 AJUBA CEP162 INSL3 GJC2 TSPAN9 ZNF219 CD27 ZNF879 TAF6L COLGALT1 KHNYN OAS1 SPG11 SLBP NPTN WNT5B TSSK6 WDR74 ACIN1 ASRGL1 TNIP2 SF1 PSMC1 CTDSPL2 HOMER3 PTPN21 KCNA1 RNF130 PIANP CCDC85B TBX3 ZFYVE28 GOLM2 PEX5 RAB35 SRSF9 EML3 MYH6 VEGFB YIF1A P3H3 FERMT3 REC8 TMEM200A FERRY3 COQ5 TMEM151A ADAMTS2 TULP3 BCL2L14 PLA2G1B PGPEP1 SLC35A1 PRDX5 TM9SF1 FAM222A CORO1C SUGP1 CPLX1 LRRC25 C11orf68 ARF1 PP2D1 SLC39A2 TAPBPL RPS6KA5 ARL5B BRMS1 ORC3 SNX14 ZNF596 FOXN4 TMEM223 CRLF1 INSYN1 INTS5 REC114 SLC25A42 SYVN1 CD248 ALDH2 TRIM11 TMEM116 NGDN AHNAK CCDC88B TMEM129 ASPHD2 BCL2L2 ACBD5 LPAR2 TRPT1 YME1L1 NOP14 RAD51AP1 PDSS1 SLC7A7 IRF9 HEXA PSMB5 DDX47 WSCD2 CACNA1C ADD1 C12orf76 METTL3 ARMC6 HNRNPH1 TBC1D21 GATAD2A NCAN EMC9 FGF6 ADRA2C TBC1D5 EMP1 RGS12 EIF1AD PDE4C RNASE12 CFAP206 LTC4S JPH4 SLC6A13 USP6NL LPCAT3 CD9 MRPL52 BORCS8 LRP6 PCGF3 TSGA10IP ASPNAT ECHDC3 BANF1 GSG1 RARS2 LPAR5 MYO1H OXA1L GUCY2C BBS4 CREM NDRG2 COMP MGP ADA2 MEF2B UBXN1 ISYNA1 PLBD1 EFEMP2 POLR2G CHRM1 CELF2 C1orf35 RAB5A OBSCN BAD RAB1B TBX18 SSH1 CHMP4A CD4 NFATC4 NCAPD2 CTBP1 PACS1 SPPL3 PCK2 SPON2 UVSSA RAD52 CORO1B PRDM9 POLA2 ZFPL1 ROM1 DNAJC4 TM7SF2 PBX4 CFAP99 ARIH1 DPP3 PDE6B SGSM1 NEDD8 EMG1 CST6 TCHP TNFRSF1A VAMP1 GNB3 EFCAB11 GAL3ST3 SF3B2 NXF1 SVOP KCNA5 ATF7IP TIGD3 ERP27 SART1 NRDE2 CDC42EP2 USP30 LRRN4CL CCDC124 KCTD10 NAA40 DUSP16 CEBPE NDUFA9 LRRC23 ACACB MMP14 STX5 C11orf98 SLC22A6 RNF10 RAB2B GRK4 MANSC1 TMEM253 SYNCRIP ABI1 KCNK10 FOSL1 MRPL49 CD276 FICD CDCA3 BCL2L13 COPE UBA52 FKBP8 MSI1 MDP1 HGFAC MGAT4B PSMB11 USP5 RBP5 TEP1 NUDT5 SPINDOC PTPN6 TRAFD1 CPNE6 MPV17L2 GDF15 CECR2 FOXM1 PPP1R14B NDUFA13 ZNF354B PTPRK ZNRD2 HAUS4 IFFO1 PSME1 CERS1 CYB5R4 SEC61A2 SLC49A3 MAST3 ART4 DYRK4 GNG3 DCAF11 TTC7B GPR137 MYH7 ZNF354C KAT2B CHD8 CDC42BPG ING4 ARHGAP18 LRPAP1 WNK1 ESRRA TINF2 PIGG CBLN3 PELI3 GPR65 LRP10 LRTM2 ATG2A CSKMT TEAD4 H2AC25 SCNN1A GALC PHB2 HAPLN4 NTF3 OSGEP HDHD5 C1RL INCENP B4GAT1 KCNK4 DHTKD1 TERB2 KCNN1 ADIPOR2 ZNF292 SLC22A17 CMTM5 IL25 ITGB1 PYGM NR2C2AP NSD2 SLC25A45 EHD1 RAB3A GMPR2 ENO2 TRIM17 IL17RA ARHGDIB FOXN3 ZBTB3 H3-4 CLSTN3 TBC1D9B NRP1 PPP1R3E NUDT22 RNASE13 FCHO1 KLHL26 HTR1E SQSTM1 SART3 GJB7 KCNH8 LTBP3 GCN1 IDUA DGKQ BATF2 NOP2 TMEM161A GUK1 SLC22A11 GANAB OR4E2 SLC26A1 PTPN11 AP5B1 MLF2 MACROD1 LSM4 SSBP4 AP1G2 KCNA6 DDX11 KLHL33 TIGAR CRYBB2 MARK2 GDF1 MASTL SALL2 CHD4 CDH24 SEZ6L OR4E1 MRNIP NEO1 TM6SF2 KDM5A ABHD4 UNC119B NT5E LETM1 KIAA1671 ZFHX2 SH3BP2 DAD1 SIRT4 MMAB ACADS KXD1 FKBP4 NRL ZFP2 TPPP2 RHNO1 IFI30 SLC22A12 H2AJ RIPPLY2 ATP6V1E1 MRPL11 ERC1 LTB4R REX1BD H2BC26 TMEM179B NICOL1 RERG RBM23 RASGRP2 UNC13A RNF4 C12orf43 TMEM121B UPF1 GRIN2B KAT5 ALKBH2 RUFY1 CDKN1B C6orf163 RCOR2 HNF1A SCYL1 SLC22A8 B3GNT3 GIT2 CRYBB3 MRAP2 CBY3 SIPA1 CREBL2 ZNF454 THEMIS ACRBP CMKLR1 GRM6 VWF DHRS1 RNASE4 RNASEH2C EPS8 FIBP SAC3D1 MAP1S TTC8 IBA57 DRAP1 TTC9C UPF2 HNRNPUL2 RELA TGM1 OR5AU1 HEBP1 KLC2 RPS6KB2 TMEM59L SLC29A2 TRIM69 MXD4 DAO RNASE10 RPGRIP1 SUPT16H MAP4K2 PLCB3 SNAP47 RPS6KA4 OVOL1 TUT1 APBB1IP ATN1 CGA TSSK4 ETV6 MRPL51 FAM234B NKX1-1 AKAP3 RNF212B CANX ITFG2 EML5 BICDL1 MUS81 OR10G3 SATB1 JMJD4 SLC5A5 PRMT5 TMEM119 NIBAN3 CAMK1D JAK3 PKM VPS51 MTA2 PARP11 LAG3 C1S COPS7A KCNK7 ZFTA FITM1 GRK3 RFXANK RPLP0 PPP2R5B NOP9 PTPRO TSPAN11 CIDEB DCP1B PGLS GPRC5A TDP1 FAM89B EFS GALNT8 PABPN1 NRIP2 MAML1 ARRDC2 BORCS5 NYNRIN SLC3A2 CILP2 PSME2 UBE3B PARP2 MLEC ARHGEF40 SLC6A12 LTBR PLAAT5 MICAL3 C12orf57 MVK C14orf119 GPRC5D NELFA MRPL55 ARL2 HMX1 IL12RB1 SDR39U1 PRMT8 TOX4 FRMD8 ADPGK PLEKHG6 PIK3R2 SPDYC GLTP DPF2 ISCU TRPV4 CCNY BSCL2 NINJ2 SAMD3 DDX49 RNF187 FAM193A GPR162 PTPRCAP HOMEZ SNX15 SLC27A1 FGF23 FLRT1 AKIRIN2 RNF212 C14orf93 GPHA2 IQSEC3

Column: 12711_2025_1001_MOESM7_ESM.xls-Table_S7_-_GRR_Saanen-name
Genes (90): ARSJ LMBRD1 CFAP65 CRYBA2 DNPEP RARRES2 TMBIM1 TUBA4A ZNF282 ZNF862 CATIP ENPEP USP37 ATG9A PNKD MREG XRCC5 ASIC4 PTPRN IGFBP5 SMARCAL1 CYP27A1 LRRC61 SDHAF4 NDST4 TMEM169 ZNF398 SLC4A3 SLC23A3 REPIN1 GLB1L TNS1 INHA ZNF786 ANKZF1 PITX2 RNF25 OBSL1 OGFRL1 RIMS1 ZNF212 RETREG2 PECR IHH TMEM198 PRKAG3 PLCD4 ATP6V0E2 ZNF467 ZFAND2B DES STK36 NEUROG2 WNT10A B3GAT2 FAM135A ANK2 SLC11A1 ADGRB3 CNPPD1 DNAJB2 GPBAR1 TIFA NHEJ1 CDK5R2 AAMP MARCHF4 SPEG CNOT9 EZH2 VIL1 GMPPA WNT6 AP1AR ZNF777 ALPK1 TNP1 STK11IP CHPF ZNF746 TTLL4 FEV UGT8 SMAP1 BCS1L IGFBP2 PDIA4 ABCB6 CTDSP1 STK16

Column: 12711_2025_1001_MOESM7_ESM.xls-Table_S8_-_Shuffling_Alpine-name
Genes (201): TRPM3 PARP6 ELAC2 MPDZ DPH3 SLC7A8 TBX18 DNAH9 PMP22 ZNF18 MRAP2 COL6A5 TBC1D21 MRPL52 HS3ST3A1 CHAF1B PSME1 REC114 ALDH3A1 IPO4 EFS NT5E DYRK1A DAD1 ADCY4 TINF2 CAPN7 PRMT5 TM9SF1 GALNT15 CD276 AK3 BBS4 VPS26C EAF1 LURAP1L CEP162 OXNAD1 CELF6 TTC39B DOP1B CER1 NYNRIN CYB5R4 SLC47A2 CBR3 MYH6 PGM5 AP1G2 YTHDC2 CDC37L1 ZSWIM7 COL6A6 OXA1L C9orf85 PKM CARMIL3 PSME2 PTPRD ADPGK REEP5 MCC LTB4R2 CLDN14 SIM2 ARHGAP44 HACL1 INSYN1 NPTN PLCL2 NFATC4 MAP2K4 RFTN1 PIGL TEKT3 CMTM5 FXN PCK2 HOMEZ ACIN1 CEBPE FREM1 PPP1R3E NEO1 ERG CDH24 METTL6 PSMB11 ZNF286A TRPV2 TBC1D5 SH3BP5 ZNF287 REM2 BTD RNF112 CHMP4A KLF9 SNAPC3 CPNE6 THTPA MYH7 AJUBA RIPPLY2 B9D1 LAMA2 SRP19 ABHD17B REC8 TRIM16 DAZL BCL2L2 C14orf119 SETD4 NEDD8 MAMDC2 IL25 TMEM252 C14orf93 CEMIP2 MYOCD ZNF624 NFIB LTB4R TSSK4 PTPRK DCP2 THEMIS ARHGAP18 UBB CIDEB KCNN2 CFAP95 FITM1 GMPR2 HLCS NOP9 RNF212B MORC3 TGM1 ETS2 PSMB5 KHNYN TTC3 APC SLC22A17 NRL TJP2 NREP TTC19 JPH4 RNF31 SLC7A7 COX10 HAUS4 LRP10 MAPK7 ABHD4 RBM23 EPB41L4A PIGP SPECC1 SLC47A1 NGDN HCN4 EMC9 PTAR1 MFAP4 ZFHX2 COLQ KDM4C PIP5K1B PABPN1 ULK2 KCNJ6 ADORA2B ARIH1 HS3ST3B1 IRF9 CBLN3 NCOR1 SDR39U1 APBA1 RABGGTA MDP1 EPN2 AKAP10 HEXA LRRC75A DCAF11 DHRS1 ZDHHC21 ANKRD28 DMAC1 MMP14 KCNJ15 RNASE4 TYRP1 CCDC171 CDRT4 TRIM36

Column: 12711_2025_1001_MOESM7_ESM.xls-Table_S9_-_Shuffling_Saanen-name
Genes (826): CPXM2 EFCAB11 NUMBL SLC5A4 ITPKC TF SEMA5A RASL10A FKBP9 CFAP298 TBC1D14 SLC5A1 SUCLG2 PPWD1 CYP2S1 SLC12A6 NDRG2 MYF5 TDRD7 SHISAL2B ECH1 RAB4B DPF1 OSM DLL3 SUCLG1 ZCCHC7 PRNP GRK7 CABCOCO1 CENPK UBE2QL1 KCNK10 FAM221B SMARCB1 PPP1R12A RETSAT ZNF569 IGFBPL1 PTCH1 COL14A1 ATP5PO FBXO17 AKR1E2 ACOX3 ZNF566 DAP EMC4 ZFAND1 CWC27 ADAP2 FAM13C SPAAR SEC14L3 TTC7B CA9 UROS CPS1 MTBP AKAP7 FN1 EPB41L2 EMID1 ADAMTS17 ROPN1L LPCAT4 HMX3 SIX4 LGALS16 MORC1 POU4F2 PSMA3 GRAMD2B DEPTOR CRYZL1 PLD3 ATIC TMEM132E MELK CA3 LRFN1 ADAM12 PXYLP1 TMEM169 NPS DOK4 FBN2 MAGI1 ACAA2 SEC23A SLC35G2 RYR1 OLIG2 LRPAP1 FANCC CLCN1 BFSP2 RAB6B KRTAP15-1 KBTBD2 NPR2 EXOC5 PPP1R17 DUSP18 URB1 FBXO33 RNF135 TOX4 TMEM260 IMPA1 ARHGAP10 C5orf63 SMARCAL1 ACTMAP AFAP1 PHAX LIN7A RAB11FIP4 ZMYND11 GNE TNS1 KRTAP11-1 SHOC2 RPGRIP1 EPHA1 ISCA1 TENT4A KSR1 MYH15 DACT1 ACP3 OR4K15 ZNF793 ACSS3 ATOSB ZNF565 E2F5 PSMD8 TTC8 OR2S2 EVI2A TTR CIMIP2B DSG2 RNF4 PSMC4 TBPL1 BMP2 MXI1 TTC5 MAT2A GABBR2 ALCAM KRTAP27-1 UBA3 LRRK1 CCDC198 JKAMP EID2 RECK ARHGEF40 CAPN12 EDNRA SUPT5H CCL2 TMEM150A TAF2 SLC26A1 PTCD3 SF3A1 ASIC2 SPACA3 TUT7 RGS12 ELAC1 ME2 GGN DSG3 HORMAD2 PAX5 GHRHR PRX LRRC8B STOML2 NAV3 PNN B9D2 RYK CDYL2 GARS1 AKT2 PPP1R14A SLC10A7 CCDC192 ZRANB1 MYF6 SLC23A2 PLS1 NELFA CLCA4 TMEM108 TBC1D10A NT5C3A SPINT2 TNIP2 GABRG3 AXL ELMOD3 CCDC6 GPCPD1 EXOSC3 SMTN NSD2 NSUN2 DAPK1 SYCN VAT1L DSC2 RNF38 VAMP5 TSLIG3C MARCHF6 OSGEP B3GNT8 AVL9 PAXBP1 SYT1 RBM20 DONSON KCMF1 WSB1 PCNX4 NAA30 PLCG2 SELENOM PARP2 TTC29 ADARB2 ENPP1 TRAT1 ADRA2C TLN1 PSMD11 SLC10A5 DZIP3 FAM193A REEP1 DSC3 ZFP82 DYNLRB2 SREK1IP1 FRMPD1 DGKQ SIRT2 ASTE1 EML5 TNP1 ZNRF3 CLCA2 SRPRB DRG1 RNF181 PCOLCE2 GPR135 TMEM50B TMEM253 SIPA1L3 MRPS12 ASCC2 ANAPC13 DSC1 GK5 QDPR TRPC1 TCF21 GMFG TCAF1 COPRS SERTAD3 SLC16A9 MARCHF4 CHST15 CHMP4C PATZ1 CA2 CCN2 PDCD4 PROKR2 NIPSNAP1 GRPEL1 SNTB1 CHCHD10 TRIM23 OR4N2 ZBTB5 AP5M1 KIAA0586 CCDC157 TIAM1 HMX1 ZNF546 SIT1 CPZ SMNDC1 MREG HIPK4 MTFP1 SPTBN4 LETM1 VCP PRRC1 PAQR9 SPON2 XPNPEP1 NUDT7 TRIM14 PISD CD47 C2orf68 MAST4 TPPP2 ASPNAT VAMP8 RNASE12 TMEM98 CRLF3 AP1B1 SLC35E4 PDE1C SELENOF ZNF382 COL24A1 NOD1 CDK1 MINDY4 INPP5J DSG4 RNASE4 HNRNPUL1 BTBD16 RASGRP4 LRIG1 ATOH8 NAA35 CCDC175 CCDC97 SPRED3 MTRR ADAMTS6 BMPER TMF1 B4GALT6 SUZ12 GBP5 PFKP PTPRE LTBP4 GGCX FOXE1 ARID5B NF1 CAPG RHBDL3 MEF2A XRN1 GTPBP4 OSBP2 PLA2G3 SLC2A12 SMC3 HSD17B3 SLC35F4 LHPP ADD1 TMEM129 ATE1 TIMM9 FBXO10 ERBIN ANK3 WDR37 SH3TC1 LINS1 EYA4 SIX1 LRRC9 SLCO2A1 FANK1 NICOL1 CDH2 OR6B1 DEPDC5 ABLIM2 NOP10 ARID4A CERS3 TMEM26 L3HYPDH CMC2 RNASE11 CRKL LRFN5 CYP2A13 GBP2 SNX16 RNF185 PDE6B CENPN GART CTSL OR2A25 SCAF4 TBC1D2 PLEKHG2 GBA2 LARP4B EOGT FOXN3 DIP2C ASB7 INSYN2A ZMAT5 HTRA1 TMEM91 OR11H4 SH3GLB1 RUSC2 POLR1E EPHB1 IFT57 OR10G3 GABRB3 ACTR10 UVSSA ZNF608 UBA5 MBD1 VPREB3 OR11H7 DHX32 GRK4 IDUA TAAR8 SPSB4 RHOT1 CDS2 HTRA3 XRCC5 CDK5R1 STX7 DSG1 DPY19L2 MMP11 PSTK KCNK6 C10orf90 CDV3 DYRK1B SRD5A1 COQ8B KIAA0232 TEFM IQCM RAB2B IKZF5 CD72 KREMEN1 CHRM5 ARMH4 TOPBP1 AOPEP PELI2 ZFP30 RPS6KA5 CMBL MRPL35 AMOTL2 ATPSCKMT GOLM2 TAS2R41 RNASE10 PRND CRHR2 IMMT KRTAP8-1 ZNF260 EMC7 DUSP5 CTBP1 RNF7 ZNF219 ITSN1 MPHOSPH6 NKX1-2 ZNF567 NFKBIB IGFBP5 SHKBP1 ERICH4 NCCRP1 KRTAP13-3 MAP3K10 CATSPERG SLC9A9 ALDH1A3 OR2A5 KRTAP7-1 GPR65 TTC9B CLCA1 MIF MEGF10 TESK1 PSAPL1 ALDH8A1 TMOD1 RASSF2 DNAJC13 ZNF207 SARS2 SLC18B1 TRMO MRPL3 KY MXD4 SKA1 CPLX1 IFNAR1 NEK11 ACAD11 GAS2L1 AQP1 CHD8 SPMIP10 CTXN3 C10orf120 ENPP3 GPR26 SLC49A3 RTN1 DNAJB5 SH3BP2 OR13J1 SERTAD1 FRMD4B DAAM1 MAPK4 ACKR4 HNRNPL SEC14L2 TPK1 SDR42E1 MEP1B DMAC2 TDP1 CD180 SLC12A2 KLF6 EVI2B TFDP2 CLRN2 ATMIN MITF LRRCC1 XPA LMOD3 CASTOR1 ACTN4 MAEA POLR2C SAMD4B NKX1-1 RHBDD3 RHOBTB1 SEC14L6 GRHPR ZNRF2 NSMCE4A MEX3C OMG SALL2 GOLM1 TOMM20L NRDE2 FBP2 PKN2 TCN2 PAWR TRMT10B EVA1C PIGG SUPT16H CAPNS1 NLN USP39 YIF1B IL10RB DPY19L1 OR5AU1 KDM3A HGFAC NPSR1 DHRS7 ST3GAL5 ADRA2A EDRF1 VWC2L NANS ZFP36 HHLA2 RNF212 DCC SON KLHL33 C17orf75 HUNK PIGO DOCK1 HEMGN RINL LIMK2 MTMR3 PKD1L2 CCDC54 ZNF527 SLBP TRAPPC6B OR4K2 ZYX PIK3IP1 LIF FOXI2 PCGF3 CFAP99 TIMM50 GALC LRRC8C SOD1 SEC14L4 CEP63 IKZF2 NEUROD6 MARCHF3 TEP1 TOMM5 ATP2C1 FANCG MYO5B POLR1A YWHAH MIS18A OR4E2 EWSR1 TCF7L1 PIK3R1 GAS1 AGTPBP1 BCO1 OTOGL GABRA5 PCCB CCL8 PLEKHA1 RNF138 CHST2 THOC5 IDI1 DNAJC28 ZBTB38 PSMC1 NUDT16 CA13 CMIP CTDSPL2 IGFBP2 EGLN2 HMX2 RPS16 HINT2 CCDC107 BCKDHA CBLB GEMIN2 NCBP1 TAAR2 ZFYVE28 METTL3 ZNF365 TGFB1 CIP2A CHSY1 PCNA SYNJ1 CYP2B6 KBTBD8 GSTT4 SHB MYO1D CABP7 OR11H6 CCNB1IP1 HSD17B2 PAK4 ARG1 GTF2B NOP14 ERCC6L2 CCT5 BBX MOXD1 KRTAP24-1 DCAF10 TRMT44 ZNF570 CLRN3 OR4K5 TACC2 ALDH7A1 STAG1 PRMT9 PPP2R3A ACP7 HBS1L OLIG1 DIPK2A CREB3 MNAT1 PIP4P1 PES1 MAF RNF215 ARHGEF39 EEF1AKMT2 C3orf85 RTKN2 ZNF529 HS2ST1 SIX6 SFTPB C16orf46 ABRAXAS2 C19orf47 ARL6IP5 SNRPA SGK1 ZNF70 MED29 METTL17 SLC2A11 MED23 BLVRB PTPRQ TRAPPC8 KYAT3 FBL LYSMD4 MAP4K1 TAS2R60 CCIN LMNB1 ADD3 COX7A1 VNN1 BUB3 LANCL1 CXXC1 ENPP2 SGTB ABCA12 FAM131B PITRM1 ODF2L OR4K1 BBIP1 SMAD4 MSL2 DERL3 GAN MSMP CCL11 IFNGR2 GGCT TAAR5 ZNF461 C22orf31 FASTKD3 VNN2 RNF125 EXOSC5 OR4E1 WDR87 NPHP3 SLC39A2 LIPG U2SURP TEX36 OTX2 ACADSB TSTD2 OR4N5 ADAMTS18 ATR PECR CFAP90 TAFA4 MORC2 SPG11 PTPN21 FGFR2 TRAPPC13 IFNAR2 RGP1 EIF4ENIF1 ADCYAP1R1 CLEC3A MIA ZNF383 BLOC1S4 ITPRID1 ADCY2 GAL3ST1 ANKRD33B ATAD5 RASA2 EIF3K RNASE13
